Paper: PMC4803451
Gene lists read by software from the paper's tables and supplementary files (Rummagene). Names were converted to human gene symbols, whatever the organism studied; row order is not kept.

Column: supp_mdv604_mdv604supp_table10.xlsx-S10_lbx02_fusions-Supplementary_Table_S10_LBx02_putative_gene_fusions_called_by_ChimeraScan
Caption: Supplementary Data
Genes (7): MYH8, PSAP, ACOT1, GNAT2, STKLD1, APBA1, SIL1

Column: supp_mdv604_mdv604supp_table10.xlsx-S10_lbx02_fusions-Unnamed_1
Caption: Supplementary Data
Genes (12): MYH2, ICAM2, STXBP1, SLC38A3, PSAP, DDAH2, LMCD1, GNAT2, STKLD1, GNAT1, MYH1, CRTAP

Column: supp_mdv604_mdv604supp_table12.docx-0-gene
Caption: Supplementary Data
Genes (14): AKT2, BRCA2, HDAC9, FANCM, NOTCH2, DNMT3A, KRAS, NOTCH4, FLT3, MAP2K1, TP53, EPHA3, FLT1, FANCG

Column: supp_mdv604_mdv604supp_table6.xlsx-S6_lbx01_fusions-Supplementary_Table_S6_LBx01_putative_gene_fusions_called_by_ChimeraScan
Caption: Supplementary Data
Genes (31): GRAMD2B, GPR35, SEC13, ALOX12, WDR18, NDUFS8, SLC5A4, DNAH17, CDC27, GNB3, TXNDC12, USP17L2, PPP2R3B, DEF6, TIMP1, SLC5A6, DHH, SDK1, TH, AGRP, ZNF671, ETV3, ANKRD27, GFOD2, BAHD1, PCSK6, HDC, SHC3, NOTCH3, PACS1, KCNH1

Column: supp_mdv604_mdv604supp_table6.xlsx-S6_lbx01_fusions-Unnamed_1
Caption: Supplementary Data
Genes (33): PCSK6, TH, KLHL17, RGS16, TOPBP1, SDK1, NR1D2, ACOT9, WDR18, DEFA1B, KCTD17, AARSD1, SGK2, GFER, COL6A2, KCNK17, DNAH17, DENND2D, DUX4, MED13, DHH, DAW1, ANKRD27, IMPDH1, MTHFSD, HDC, HHIPL1, ERBB2, EVX1, INTS2, SMAP1, SRGAP2, RYR1

Column: supp_mdv604_mdv604supp_table8.docx-0-Gene
Caption: Supplementary Data
Genes (14): MAP3K1, FLT4, ATM, FANCD2, KRAS, BCL2, ATR, ERBB4, NTRK2, TSC1, NOTCH1, NRAS, FANCG, EGFR

Column: supp_mdv604_mdv604supp_table14.xlsx-S14_lbx03_fusions-Supplementary_Table_S14_LBx03_putative_gene_fusions_called_by_ChimeraScan
Caption: Supplementary Data
Genes (28): POLR3A, SYNRG, ZNF212, KRT77, G2E3, PARP12, PPP4R4, CDKN2A, PDZRN3, PEX5L, GATB, NRDE2, GRM7, CRYGB, ADAMTS9, KRT72, PLA2G6, CLCN3, SLC6A18, USPL1, CDC25C, PUSL1, KIRREL2, CHD5, FBXL14, SMO, PTPDC1, TACR2

Column: supp_mdv604_mdv604supp_table14.xlsx-S14_lbx03_fusions-Unnamed_1
Caption: Supplementary Data
Genes (30): P3H4, KCNMB4, PDZRN3, PYM1, GRM7, ZBTB39, AIFM1, FHIP2B, MC3R, WASHC2C, DYNC1LI2, WASHC2A, ZNF746, CSTF1, ZNF17, CRYGB, ADGRF1, PLPP5, MAP7D2, TPST1, CHD4, SYNRG, BICRA, CCDC85C, SIPA1, ENPEP, INSM2, FCGR1A, PATZ1, KCNB1

Column: supp_mdv604_mdv604supp_table3.docx-0-Gene
Caption: Supplementary Data
Genes (9): TP53, CHEK2, CSF1R, FLT4, JAK1, GNAQ, KRAS, TSC2, APC
